Gene lists read by software from the paper's tables and supplementary files (Rummagene). Names were converted to human gene symbols, whatever the organism studied; row order is not kept.

Genes (815): ABHD13 ABHD17A ABR ACBD3 ACOT8 ACP4 ACRBP ACSF3 ACTA1 ACTL7B ACY3 ADAMTS13 ADGRE3 ADM ADPRHL1 ADRA1A AGO1 AJM1 ALDH1A2 ALDH1A3 ALPK3 ALX1 ALX3 AMIGO3 ANAPC16 ANK1 ANKRD24 ANKRD33B ANKRD54 ANXA2R AP1G2 AP3B2 AP3M2 AQP12B ARC ARFGAP2 ARHGAP45 ARHGAP9 ARHGEF10 ARRDC1 ARRDC5 ARSI ASCC1 ATAD3B ATAD3C ATG4D ATP4A ATP8B3 AZU1 B3GALT4 B4GALNT2 B4GALT7 BAGE BAGE3 BARHL2 BCL2L10 BCL6B BEGAIN BEST2 BGLAP BICDL2 BRD9 BSG BTNL3 C12orf56 C12orf76 C17orf67 C18orf21 C1GALT1C1L C1QL4 C1QTNF1 C1orf94 C5AR2 CA5A CACNA1B CAMKK1 CAMSAP3 CAPN11 CASP10 CASP14 CASP4 CATSPER2 CATSPERZ CAVIN3 CBFA2T3 CC2D1B CCBE1 CCDC68 CCDC8 CCDC85C CCM2L CCNP CD14 CD22 CD300E CDH12 CDHR5 CDK5RAP3 CEACAM16 CFD CFDP1 CGB5 CHCHD6 CHID1 CHRD CHTF18 CHTOP CIB3 CKLF CKLF-CMTM1 CLASRP CLCN7 CLDN11 CLDN23 CLDN3 CLDN5 CLIC3 CMTM6 CNDP2 COL18A1 COL20A1 COL24A1 COL2A1 COL6A3 COLEC11 COPB2 COPE COPG1 CORO6 COXFA4L2 CPNE7 CPT1C CPTP CRACR2B CRB3 CRIPTO CRK CRYBA2 CTDP1 CTHRC1 CTSW CXCL12 CXCR4 CYP11B2 CYP26B1 CYP26C1 CYP27B1 CYP2B6 CYP2D6 CYP4V2 CYSRT1 CYTH2 CZIB DAP3 DDR2 DDX10 DDX49 DGKE DLK1 DMKN DMRT1 DMRTA2 DNAAF5 DNAH10 DNAJA4 DNAJC28 DNAJC5G DNASE1L2 DNLZ DNMT3L DPEP2 DPEP3 DRC9 DUSP10 DYNC2I1 DYNLRB1 E4F1 EGFL7 EGR3 EIF3B EIF3G EMC1 EML2 EMX2 ENDOV ENSA ENTPD2 EOMES EPHX3 EPN3 EPS8L1 ERICH4 ERVV-2 ESAM ESRP2 ESRRG ESS2 ETV7 EVA1B EYA1 F2RL3 FABP5 FBRS FBXL16 FBXO41 FCER2 FCRL1 FDXR FERD3L FFAR2 FHL2 FIMP1 FIS1 FLOT1 FOXB2 FOXD4L1 FOXI3 FPR2 FRMD4A FRZB FSTL3 FUT6 FZD10 FZD2 FZD5 FZD9 GALNT3 GALNT6 GALNT9 GAPDHS GATA3 GBX2 GCM2 GCNT2 GCSAML GDNF GFI1 GFRA2 GGN GIP GJB2 GJB6 GLI2 GLTPD2 GMPPA GNA15 GON4L GON7 GP5 GPR108 GPR132 GPR17 GPR25 GPR32 GPR62 GPSM1 GRAMD1A GRB7 GRHL2 GSE1 GSPT1 GSX2 GTF3A GTF3C5 GUCY2D GUSB H1-1 H2AC1 H2AC14 H2AC16 H2AJ H2BC1 H2BC13 H2BC14 H3C10 H3C6 H4C6 HAAO HCAR1 HES3 HEXD HLA-DRA HLX HNF4G HNRNPF HOOK1 HOXA1 HOXA5 HOXA6 HOXB1 HOXB3 HOXB5 HOXC5 HOXD3 HOXD4 HPDL HRH1 HS3ST3B1 HSBP1 HSD17B1 HSF4 HSPA2 HTR1B HTRA4 ICA1 IER3 IFITM5 IFNL4 INSYN2A INTS11 IQSEC3 IRF4 IRF8 IRF9 ITGA2B ITGAE ITGB2 ITPKA JMJD8 KASH5 KAZALD1 KCNA7 KCND2 KCNG3 KCNJ15 KDM2A KIR2DL1 KIR2DL3 KIR2DL4 KIR2DS4 KIR3DL1 KIR3DL2 KIR3DL3 KL KLC3 KLF11 KLF2 KLF4 KLK1 KLK3 KNDC1 KPNA7 KREMEN1 KRT24 KRT27 KRT7 KRTAP1-5 KRTAP17-1 KRTAP2-1 KRTAP4-6 KYAT3 L1TD1 LAIR1 LAIR2 LAMTOR4 LAT LBX1 LBX2 LCN6 LDHA LEF1 LEFTY1 LHX8 LHX9 LIG4 LILRA1 LILRA2 LILRA3 LILRA4 LILRA6 LILRB1 LILRB2 LILRB4 LILRB5 LIMS2 LMTK1 LRBA LRRC14B LSM8 LTBP4 LVRN LYPD8 LZTS2 MAB21L2 MAG MAGOHB MAL MAP1LC3A MAP1LC3B2 MAP3K6 MATN4 MBP MCF2L MDFI MDM4 MEFV MEGF8 MELTF MEOX2 MEST METTL24 MFF MIB2 MIER2 MISP MLNR MMEL1 MN1 MORN3 MOV10L1 MRPL45 MRPL48 MRPS17 MRTO4 MS4A14 MS4A15 MS4A7 MST1 MT1G MT1H MTA3 MUC6 MYH7B MYL5 MYO1F MYRIP MYT1 NAALADL1 NACA2 NAGPA NBEAL2 NCR1 NDUFS8 NEU4 NFATC1 NHP2 NIBAN3 NKPD1 NKX6-2 NLRP11 NLRP13 NLRP3 NLRP4 NLRP5 NLRP7 NLRP9 NNAT NOC2L NODAL NOSIP NOTCH1 NPLOC4 NPRL3 NR2E1 NR3C1 NR4A2 NR5A1 NRG1 NRN1 NRTN NSD1 NSMCE1 NUP214 NWD1 NXNL1 NXNL2 OR13C8 OR1C1 OR1G1 OR1I1 OR2G6 OR2T11 OR2Y1 OR2Z1 OR6B3 OR6V1 OR7G2 OR9G4 ORM2 OSGIN1 OTP OTX1 OXTR PABPC4L PABPN1L PARP14 PARVG PAX5 PAX6 PAX8 PCBP3 PCDHA10 PCDHA12 PCDHA13 PCDHA5 PCDHA7 PCDHA8 PCDHGA11 PCDHGA6 PCDHGA7 PCDHGA8 PCDHGB3 PCDHGB4 PCDHGB5 PCDHGB6 PCP2 PCSK4 PCSK9 PDCD7 PDE6B PDGFA PDGFB PDPK1 PDPN PEAR1 PER3 PERM1 PFN3 PHOX2A PHOX2B PIGZ PIK3R6 PKDREJ PKP1 PLA2G4F PLEKHA2 PLEKHA7 PLEKHG4 PLEKHG4B PLEKHG5 PLIN2 PLIN4 PLK5 PLVAP PMP22 PNMA8B PNOC PNPLA2 POLR2E POLR2G POM121L2 POTEE POU4F1 PPAN PPAN-P2RY11 PPIL4 PPP6R3 PRAME PRAP1 PRCD PRDM1 PRDM12 PRDM13 PRDM14 PRELID3B PRKAR1B PROCA1 PROP1 PRPF31 PRPH PRR15 PRR18 PRR22 PRR5 PRSS16 PRSS27 PRSS50 PRSS57 PRTN3 PSAPL1 PSCA PSG1 PSG11 PSG3 PSG4 PSG5 PSG6 PSG7 PSG8 PSG9 PSMB1 PSMD1 PSMD6 PSMG3 PSPN PTGER1 PTGER4 PTK6 PTPRN2 PTTG1IP PTX4 PXMP4 PYCR1 RAB32 RAB34 RAC1 RAD51C RADIL RASSF10 RBFOX3 RBM20 RBM46 RBMXL1 RELB REXO1 REXO4 RFPL2 RFPL4A RFX4 RGPD8 RGS12 RGS14 RGS20 RIPK4 RIPPLY3 RNF166 RNF207 RNF213 RNF224 RNF225 RNH1 ROBO3 RPL35A RPL6 RPL7L1 RPP25 RPS10 RPS10-NUDT3 RPS6KA2 RPS7 RPS9 RPUSD1 RSPH9 RTKN RUSC1 S100A13 S100B S1PR4 SACK1F SACK1H SATB2 SCART1 SCGB3A1 SEPHS2 SEPTIN1 SEPTIN9 SERPINA10 SERPINB9 SFMBT2 SH2B1 SHANK1 SHE SHISA7 SHISA8 SIGIRR SIGLEC10 SIGLEC11 SIGLEC12 SIGLEC16 SIGLEC6 SIM1 SIRT2 SIX5 SKIC8 SKOR1 SLC15A3 SLC16A11 SLC16A8 SLC22A12 SLC22A31 SLC26A1 SLC30A3 SLC34A3 SLC37A3 SLC49A3 SLC4A8 SLC68A1 SLC6A16 SLC7A10 SLC7A9 SLFN12 SLU7 SLX4 SNAPC2 SNED1 SNRNP35 SNTG2 SOCS1 SOWAHA SOX10 SOX30 SP100 SP5 SPINT2 SPIRE1 SPMIP6 SRP19 SSH1 STAG3 STK3 STXBP2 SUMO3 SYTL1 TACR2 TACSTD2 TAFA4 TAGLN2 TARS1 TAS1R3 TBR1 TBX2 TBX20 TBXT TCEA3 TCF7L2 TDRD10 TESMIN TEX101 TEX14 TFAP2A TFPT TGFBR3L TIMMDC1 TLX2 TM4SF19 TMC6 TMCO6 TMEM140 TMEM150B TMEM176A TMEM176B TMEM184A TMEM200B TMEM204 TNFRSF10D TNFRSF17 TNFRSF18 TNFSF14 TNS4 TOR4A TOX2 TPTE TRADD TRH TRIL TRIM5 TRIM58 TRIM63 TRIM72 TRIML1 TRIP13 TRPM2 TSSK6 TTC34 TTLL10 TUBGCP6 TVP23B TXNRD1 UAP1L1 UBR7 UBXN1 ULBP1 UMPS UPK1A UQCRHL USP19 UTS2R VAV1 VMO1 VPS37B VSTM1 VSX1 WDR24 WDR81 WDR89 WDR90 WDR97 WNK2 WNK4 WNT2B WNT3 WNT5A WWTR1 XPO4 YY1AP1 ZACN ZAR1 ZBTB18 ZBTB32 ZC3H3 ZDHHC11 ZDHHC4 ZFAND2A ZFHX4 ZFP41 ZFP64 ZIC4 ZNF276 ZNF317 ZNF335 ZNF414 ZNF445 ZNF492 ZNF517 ZNF556 ZNF562 ZNF57 ZNF572 ZNF586 ZNF716 ZNF735 ZNF77 ZPBP2 ZSCAN10 ZSWIM3
Column: vdae023_suppl_supplementary_table_s3.xlsx-Top_1000_Genes_By_JSD-DIPG-734

Genes (827): A4GALT ABCC9 ABHD13 ABHD15 ABHD17A ABLIM1 ABR ACAA2 ACADM ACBD3 ACKR3 ACOX3 ACP4 ACTA1 ACTG1 ACTL7B ADAMTS13 ADAMTS15 ADAMTSL3 ADCY1 ADGRA2 ADGRB1 ADM ADRA1A ADRA2B AGAP3 AJM1 ALDH1A3 ALOX12 ALPK3 AMIGO3 ANAPC16 ANK1 ANKRD24 ANKRD33B ANKRD54 ANKRD63 ANO4 ANXA2R AP1G2 AP1M2 AP3B2 APBA2 ARC ARHGEF25 ARHGEF4 ARRDC1 ARSI ARSJ ASB6 ASCC1 ASPNAT ATG4D ATP8B3 ATP9B B4GALT7 BAGE BAGE3 BCL2L10 BCL6B BEAN1 BEST1 BEST2 BHLHA9 BHMT BIN1 BMP8A BRD9 BRICD5 C14orf39 C17orf107 C18orf21 C1QL4 C2CD4D C5AR2 CACNA1E CACTIN CAMSAP3 CASP10 CATSPERH CATSPERQ CATSPERZ CBFA2T3 CCDC122 CCDC163 CCDC166 CCDC17 CCDC68 CCDC8 CCDC82 CCM2L CCNI2 CCT8L2 CD14 CD248 CD300A CD79A CDH12 CDH7 CDHR5 CDYL CEBPA CELF4 CELSR3 CENPN CERKL CES3 CFB CFD CGB3 CGB8 CHAT CHCHD6 CHRD CHRNB1 CHRNE CHTOP CIDEA CIMAP1A CLASRP CLBA1 CLDN11 CLDN23 CLDN3 CLDN5 CLDN7 CLEC14A CLIC6 CLPTM1 CMC2 CNMD CNN2 CNP CNPY1 COL12A1 COL18A1 COL24A1 COL9A3 COLEC11 COLEC12 COPE CORO6 COX16 COXFA4L2 CPEB1 CPT1A CPT1C CRB3 CRIPTO CRMP1 CRTC1 CSDC2 CTDP1 CTDSP1 CTHRC1 CUL7 CXCL12 CYP1B1 CYP26B1 CYP26C1 CYP2B6 CYP2D6 CYP2E1 CYSRT1 DCAF8 DCDC2 DCHS2 DDAH2 DDN DDX19A DDX49 DEFB119 DGCR6 DHRS7B DIO3 DIP2C DLC1 DLX5 DMC1 DMRT1 DNAJC17 DNAJC22 DNAJC28 DNAJC8 DND1 DNLZ DOCK8 DSP DUS1L DUSP10 DVL1 DYNLRB1 E2F4 E4F1 ECEL1 EEF1D EIF3B EIF3G ELAPOR2 ELAVL2 ELL3 EML2 ENC1 ENDOV ENSA EOMES EPHX3 EPS15L1 EPS8L2 ERVV-2 ESPNL ESR1 ESRRG ETS2 EVA1C EXOSC1 EYA1 F2RL1 FABP5 FAM163A FAM217A FAM50B FASTKD3 FCER2 FERD3L FGF12 FHAD1 FHL2 FIS1 FLOT1 FLT1 FOXH1 FOXI2 FOXJ1 FPR2 FRMD4A FRZB FSCN2 FSTL3 FZD10 FZD2 FZD5 GALR3 GAPDHS GATA3 GBX2 GCM2 GDF6 GDNF GFI1 GGN GIMAP8 GIP GJB2 GJB6 GJD3 GLI2 GLI3 GMPPA GNA15 GON4L GP5 GPR135 GPR25 GPR32 GPR35 GPR62 GPSM1 GPSM2 GRB7 GRHL2 GSDMA GSX2 GTF3C1 GTF3C5 GUCY2D GZMM H1-0 H1-1 H1-3 H1-5 H2AC14 H2AC16 H2AJ H2BC10 H2BC13 H2BC14 H2BC3 H2BC9 H3C1 H3C10 H3C3 H3C6 H3C7 H3C8 H4C11 HACD3 HAS1 HCAR1 HEXD HEYL HLX HMBS HNF4G HNRNPF HOOK1 HOXA1 HOXA5 HOXB1 HOXB3 HOXB5 HOXD1 HOXD3 HOXD4 HRAS HS3ST3B1 HS3ST5 HSD17B1 HSD17B14 HSPA2 HSPA8 HSPB6 HTR1B HTRA4 IAH1 IER3 IFNL4 IGFBPL1 INPP5A INPP5F INPP5J IRF4 ITPRIPL2 JRK JRKL KATNIP KBTBD12 KCNA7 KCNG3 KCNIP1 KCNIP2 KCNJ12 KCTD1 KIR2DL3 KIR2DL4 KIR2DS4 KIR3DL1 KIR3DL2 KIR3DL3 KL KLC3 KLF2 KLHDC3 KLHL35 KLK1 KLK3 KLRG2 KPNA5 KPNA6 KRABD2 KREMEN1 KRTAP10-9 KYAT3 L1TD1 L3MBTL1 L3MBTL4 LACC1 LAIR1 LAIR2 LARGE2 LBX2 LDLRAD4 LEF1 LFNG LHX6 LHX9 LIG4 LILRA1 LILRA2 LILRA3 LILRA6 LILRB1 LILRB2 LILRB4 LILRB5 LIMD2 LKAAEAR1 LMX1A LPAR1 LRAT LRBA LRRC10B LRRC14B LRRC34 LRRC3B LRRC56 LSM12 LSM8 LTB4R LTBP4 LTC4S LVRN MAB21L2 MAFK MAL MAP1LC3B2 MATCAP1 MATN4 MCF2L MDFI MDM4 MED16 MED29 MEOX2 MFSD6L MIB2 MICB MISP MLNR MMEL1 MN1 MOCOS MORN1 MOV10L1 MPDU1 MRPL43 MRPS10 MST1R MT1H MTA3 MTO1 MYO1F MYOD1 MYRF MYRIP NAA60 NACA2 NAPSA NBEA NCLN NDUFA13 NDUFS6 NEUROD1 NHP2 NIBAN3 NKX1-2 NKX2-5 NKX2-6 NKX6-2 NLRP11 NLRP13 NLRP2 NLRP4 NLRP5 NLRP7 NOC2L NODAL NOL11 NOSIP NPBWR1 NPM2 NR2E1 NR3C1 NR4A1 NR4A2 NR5A1 NRARP NRIP3 NRN1 NRXN3 NT5DC3 NTSR1 NUP214 NXNL1 NXNL2 OLIG2 OLIG3 OPRD1 OR1M1 OR2V2 OR2Y1 OR2Z1 OR8H1 OR9G4 ORM2 OTX1 OVOL1 OXTR PAF1 PAX5 PAX6 PAX8 PCBP3 PCDHA10 PCDHA12 PCDHA13 PCDHA6 PCDHA7 PCDHA8 PCDHGA10 PCDHGA11 PCDHGA12 PCDHGA5 PCDHGA6 PCDHGA8 PCDHGB2 PCDHGB3 PCDHGB4 PCDHGB5 PCDHGB6 PCDHGB7 PCDHGC4 PCP2 PCSK4 PCSK9 PDCD6 PDE4C PDGFA PDGFRA PDPK1 PDPN PEAR1 PEPD PER3 PEX19 PFN3 PHF19 PHOX2B PIGZ PLA2G4F PLA2R1 PLAAT1 PLD6 PLEC PLEKHF1 PLEKHG5 PLIN2 PLIN4 PLK5 PMPCA PODN POLR2E POU4F2 PPAN PPAN-P2RY11 PPIL2 PPP1R3G PPP2CB PRAP1 PRDM1 PRDM12 PRDM13 PRDM8 PRELID3B PRKCH PRKCZ PRLHR PROCA1 PROP1 PROSER3 PRPF31 PRPH PRR22 PRR23C PRR5 PRRG2 PRRX2 PRSS16 PRTN3 PSCA PSD PSG1 PSG9 PTGER4 PTPN3 PTTG1IP RAB34 RAB37 RAC1 RADIL RAET1G RAPGEF1 RASGEF1C RASGRP2 RASIP1 RASL10A RASSF1 RASSF10 RBFA RBM20 RBM46 RBMXL1 RBPJL RCN1 REXO1 RFPL2 RFPL4A RGS12 RGS20 RHBDD1 RIN1 RIPK4 RIPPLY3 RNF151 RNF207 RNF224 RNF225 RPL10A RPL23A RPL24 RPL28 RPP25 RPS7 RPS9 RRP1 RTKN RTP5 RUSC1 S100A13 S100A8 S1PR5 SACK1E SACK1F SACK1G SAMD11 SCGB3A1 SCT SEC14L4 SEMA4C SENP7 SEPTIN1 SEPTIN10 SEPTIN9 SERF2 SERPINB1 SERPINB9 SFMBT2 SFRP1 SFRP2 SHANK1 SHE SHISA6 SHISA7 SHISA8 SHTN1 SIGLEC10 SIGLEC11 SIGLEC12 SIGLEC6 SIX3 SIX6 SKOR1 SLC10A4 SLC13A5 SLC16A11 SLC16A12 SLC16A3 SLC18A3 SLC19A1 SLC25A10 SLC25A2 SLC27A1 SLC34A3 SLC35G2 SLC37A3 SLC6A16 SLC6A2 SLC6A4 SLC9A3 SLFN12 SLFN13 SLIT3 SMIM1 SNAI1 SNAPC2 SNED1 SNRNP35 SNTG2 SORBS3 SOWAHA SOWAHC SOX10 SOX18 SOX7 SPIRE1 SPMAP1 SPMIP6 SPON2 SPTBN1 SPTBN4 SRP19 SS18L2 SSUH2 ST14 STAG3 STEAP1 STK32C STOX1 STXBP2 SYCE1 SYNJ2 SYTL1 TACSTD2 TAF6 TAF8 TAFA4 TAGLN2 TAMALIN TARBP2 TARS1 TAS1R3 TBX1 TBX15 TBX4 TBXT TCEA3 TCF7L2 TCP10L TDRD10 TENT5B TEPSIN TERT TEX101 TFAP2E TFPT TGFBR3L TGIF2 TGOLN2 TIGD3 TIGD5 TLE5 TMC4 TMCO6 TMEM115 TMEM150B TMEM184A TMEM200B TMEM204 TMEM238 TMEM37 TMEM59L TMPRSS2 TNFSF14 TOR4A TP73 TPBG TRADD TRH TRIL TRIM61 TRIP13 TRMT44 TRPM2 TSACC TSSK6 TTC12 TTC34 TTLL10 TTYH2 TUBB6 TUBGCP6 TWNK TXNRD1 UAP1L1 UBB UBC UBFD1 UBXN1 UCP1 ULBP1 UNC50 UPK1A UPP1 USP35 UTS2R VMO1 VPS37B VPS53 VSX1 VSX2 WDR97 WFDC2 WHR1 WNK4 WNT10B WNT11 WNT2B WNT3 WNT5A WNT7B WRAP73 WWTR1 YBX2 YIPF4 YJEFN3 ZACN ZAR1 ZC3H3 ZDHHC11 ZDHHC16 ZFAND2A ZFHX4 ZFP64 ZFYVE19 ZIC1 ZIC4 ZNF121 ZNF14 ZNF257 ZNF263 ZNF3 ZNF317 ZNF335 ZNF572 ZNF587 ZNF587B ZNF597 ZNF716 ZNF728 ZNF729 ZNF732 ZNF735 ZNF77 ZNF780B ZNF844 ZNF880 ZPBP2
Column: vdae023_suppl_supplementary_table_s3.xlsx-Top_1000_Genes_By_JSD-DIPG-873

Genes (810): ABLIM1 ABR ACAP3 ACP5 ACTB ADAM2 ADAMTS15 ADAMTS5 ADCYAP1 ADGRA1 ADGRA2 ADGRG1 ADH1C ADM ADM5 ADORA2A ADPRHL1 ADRA1A AGAP3 AGXT2 AHRR AJAP1 AKAP8 AKR1C3 AKR1C4 ALDH1A3 ALOX12 ALPK3 AMH AMIGO3 ANK1 ANKRD11 ANKRD24 ANKRD33B ANKRD63 ANKRD65 ANKRD9 ANXA11 ANXA2R AP1S3 AP3B2 AP3M2 APBB1 APOD AQP1 ARC ARHGAP25 ARHGEF10 ARHGEF28 ARPC1B ARSI ARSJ ASAP1 ASIC4 ATP10B ATP13A4 B3GNT9 BARHL1 BARHL2 BCAT2 BCL2L10 BCL6B BEGAIN BEST1 BEST2 BMP7 BMP8A BNC2 BOC BRD9 BTNL3 C10orf67 C14orf180 C16orf86 C17orf107 C19orf33 C1GALT1C1L C1QL4 C1orf94 C2CD4D C6 CA6 CABS1 CALN1 CAMKK1 CASP6 CATSPERZ CAVIN3 CBLN4 CCDC144A CCDC17 CCDC60 CCDC8 CCDC85C CCN4 CCNI2 CCNY CCT8L2 CD14 CD151 CD1B CD1E CDH11 CDH12 CDH3 CDX1 CEBPA CERKL CFD CHAT CHODL CHRD CHRNB1 CHRND CHRNE CIDEA CIMIP5 CLDN5 CLDN7 CLDN8 CLEC14A CMTM6 CNTN4 COL12A1 COL14A1 COL18A1 COL20A1 COL23A1 COL24A1 COL9A3 CORO6 COXFA4L2 CPEB1 CPNE8 CPT1B CRACR2A CRACR2B CRB3 CREB5 CRIPTO CRISP1 CRISP2 CRP CRTC1 CRYBA2 CSPG4 CSPG5 CTHRC1 CTNND2 CTSG CYB5R2 CYP26B1 CYP2C19 CYP2D6 CYP2E1 DAXX DBX1 DCHS2 DEFB112 DEFB131A DGCR6 DHRS3 DIP2C DLK1 DLX1 DLX6 DMPK DMRTA1 DMRTA2 DNAAF5 DNAH5 DNAJC28 DNASE1L2 DND1 DNLZ DPPA2 DRD4 DRD5 DSC3 DSP DTX2 DUSP10 DUSP22 DYNC2I1 DYNC2I2 DYNLRB1 EDDM3A EFCC1 ELAVL2 EMB EMCN EML2 ENKD1 EOMES EPB41L4B EPHA1 EPHA10 EPHA6 EPHB4 EPHX3 EPS8L2 ESAM ESR1 ESRRG EVA1B EYA1 FABP5 FAM163A FAM90A1 FARP2 FAT4 FBXL8 FBXO41 FCER2 FCRL1 FCRL3 FERD3L FEZF2 FGF12 FGF3 FIRRM FLG FLNC FLOT1 FLT3LG FOXA1 FOXD4 FOXE1 FOXG1 FOXH1 FOXI2 FOXI3 FOXJ1 FOXL1 FRMD4A FSCB FSIP2 FUT4 FZD10 FZD2 FZD5 FZD7 FZD8 GABRA6 GAL GALNT6 GALNTL6 GALR3 GATA3 GATA6 GC GCGR GCM2 GCSAML GDF6 GFI1 GGN GHR GIP GJB6 GLI2 GLI3 GMPPA GP5 GPR25 GPR37 GPR62 GPR85 GPRC5B GPSM2 GRIN3A GSE1 GTF2IRD1 H1-1 H2AC14 H2AC16 H2BC13 H2BC14 H2BC3 H3C10 H3C12 H3C3 H3C6 HAND2 HBB HBE1 HBG1 HBG2 HCN1 HCRTR2 HEBP1 HELZ2 HES3 HES5 HMGCLL1 HMX3 HNRNPF HOXA1 HOXA3 HOXA4 HOXB3 HOXC4 HOXD1 HOXD4 HPDL HRAS HSF4 HSPA2 HSPB6 HTR1A HTR1B IAH1 IER3 IFNL4 IKZF1 IL16 INPP5J IRF6 ISL1 ISM2 IZUMO3 JAG2 KANK2 KASH5 KBTBD13 KCNA5 KCNA7 KCNC1 KCND2 KCNE4 KCNG3 KCNIP1 KCNJ12 KCNJ8 KCNS3 KCNV1 KDM2A KHDRBS2 KIF25 KIF26B KIF2B KIR3DL1 KIR3DL2 KLF14 KLF2 KLF4 KLHL35 KLK3 KLRC2 KLRC3 KREMEN1 KRT7 KRTAP11-1 KRTAP13-1 KRTAP13-4 KRTAP19-5 KRTAP20-4 KRTAP24-1 KRTAP26-1 KRTAP6-2 KRTAP8-1 KYAT3 L1TD1 L3MBTL1 LCE1B LDHA LDLRAD4 LEF1 LHX8 LHX9 LILRA1 LILRB1 LILRB4 LINGO2 LLGL2 LPAR1 LPAR2 LRAT LRBA LRFN5 LRIG1 LRRC14B LSR LTBP4 LVRN LY6G5C LY86 LYPD8 MAB21L2 MAFB MAL MAMDC2 MAP1LC3B2 MAPK11 MATN4 MCF2L MDFI MED16 MEFV MEOX1 MEOX2 MFAP2 MKNK2 MKX MLC1 MMP26 MN1 MOB2 MORC1 MOV10L1 MROH2B MRPL41 MS4A14 MS4A15 MS4A3 MS4A4A MS4A7 MSR1 MT1G MT1H MTA3 MTPAP MTUS2 MXRA8 MYH1 MYO10 MYRIP MYT1 NAA11 NACA2 NBEA NCR1 NDRG4 NDUFA13 NEUROD1 NEUROG1 NFAM1 NFATC1 NKX2-6 NKX2-8 NLRP11 NLRP13 NLRP3 NOS1 NOTO NOTUM NR2F6 NR3C1 NR4A2 NRN1 NTSR1 NXNL2 NXPH2 ODAD1 OOSP2 OR10G2 OR13C8 OR1A2 OR1C1 OR1L1 OR2C3 OR2G2 OR2T11 OR3A2 OR4D11 OR4D6 OR51B2 OR51B4 OR51B5 OR51E1 OR51I2 OR51M1 OR52E8 OR52R1 OR56A3 OR5AC2 OR5AP2 OR5H6 OR5M1 OR5M10 OR5M11 OR5M8 OR6C6 OR6C75 OR6K2 OR6K3 OR6N1 OR7G1 OR7G2 OR8H1 OR9A4 OR9G4 ORM2 OSR2 OTX1 OXTR PAPLN PARVB PAX5 PAX6 PAX9 PCBP3 PCDHA10 PCDHA11 PCDHA12 PCDHA13 PCDHA2 PCDHA3 PCDHA5 PCDHA6 PCDHA7 PCDHA8 PCDHA9 PCDHB10 PCDHB12 PCDHB13 PCDHB15 PCDHB16 PCDHB3 PCDHB4 PCDHB6 PCDHB7 PCDHB8 PCDHGA10 PCDHGA11 PCDHGA12 PCDHGA5 PCDHGA6 PCDHGA7 PCDHGA8 PCDHGA9 PCDHGB1 PCDHGB2 PCDHGB3 PCDHGB4 PCDHGB5 PCDHGB6 PCDHGB7 PDE4D PDE9A PDGFA PDGFRB PDLIM4 PDPN PEAK3 PEAR1 PEPD PFN3 PGK2 PGR PHF19 PHLDB1 PHOX2A PHOX2B PIGZ PITX3 PIWIL1 PIWIL4 PLAAT1 PLAT PLCB1 PLD6 PLEC PLEKHA7 PLEKHF1 PLEKHG2 PLEKHG5 PLIN2 PLK5 PNMA8B PNPLA2 PNPLA7 PODN POLR2E POM121L12 POM121L2 PPP3R2 PRAP1 PRDM9 PRIMA1 PRKAR1B PRKCH PRKCZ PRLR PRMT1 PROCA1 PRPH PRR15 PRR18 PRR5 PRRX2 PRTN3 PSG1 PSG3 PSG7 PSG8 PSG9 PTBP3 PTGDS PTGER1 PTGER4 PTPRE PTTG1IP RAB34 RAD51C RALGDS RAMP1 RAPGEF4 RARRES2 RASEF RASGEF1C RASIP1 RASL12 RBM46 RBMXL1 RBPJL RCN1 RETNLB REXO1 RFX4 RGMA RGS14 RHBDL1 RHOD RIN1 RIOX2 RIPK4 RNASE11 RNASE12 RNF207 RNF224 RNF44 RPP25 RRBP1 RTKN RUNX2 RUSC1 RXRA S100A16 S1PR4 SAMD11 SEC14L4 SEMA4C SEPHS2 SEPTIN9 SERPINB3 SERPINB4 SET SFMBT2 SFRP1 SHH SHISA2 SHISA3 SHISA7 SHISA8 SHROOM1 SIAH3 SIGLEC11 SIGLEC16 SIGLEC6 SIM1 SIX1 SIX5 SKAP2 SKOR2 SLC11A2 SLC16A3 SLC18A3 SLC19A1 SLC19A3 SLC24A4 SLC25A10 SLC25A25 SLC2A4RG SLC34A3 SLC43A3 SLC4A11 SLC4A8 SLC67A1 SLC6A4 SLC9A3 SLCO4A1 SLFN12 SLIT3 SMTNL2 SNAPC2 SNED1 SOWAHA SOX10 SOX14 SOX18 SP9 SPIRE1 SPMIP6 SPON2 SPRR2A SSH1 SSTR1 STATH STK3 STX3 STXBP2 SVIL SYCE1 SYNJ2 TACC2 TACSTD2 TAFA4 TAGLN2 TAS1R3 TBC1D16 TBC1D9B TBX15 TBX5 TBXT TCEA2 TCEA3 TCF24 TCF7 TCF7L2 TCIM TCIRG1 TEAD3 TENM3 TET1 TEX101 TEX14 TFAP2A TFAP2E TGFBR2 TGFBR3L THNSL2 THSD7B TIGD3 TIMD4 TIMP2 TM4SF19 TMC4 TMEM106A TMEM121B TMEM176A TMEM176B TMEM200B TMEM215 TMOD4 TMPRSS15 TMPRSS2 TNFRSF25 TNS1 TOX2 TP53AIP1 TRADD TRAT1 TRHDE TRIL TRIM22 TRIM34 TRIM5 TRIM58 TRIM6 TRIML1 TRIML2 TRIP13 TRIP6 TRPC6 TRPV5 TSSK6 TTC12 TTC34 TTLL10 TUBA3C TUBB6 TUSC1 TXNRD1 UBE2J2 UBXN6 UGT1A6 UGT3A1 UPK1A UTF1 VPS37B VPS51 VSX2 VXN WFDC2 WFIKKN2 WNK2 WNK4 WNT10A WNT11 WNT16 WNT2B WNT3 WNT5A WNT7B WT1 WWTR1 XAF1 YJEFN3 ZBED2 ZBTB42 ZCCHC14 ZFAND2A ZFP64 ZIC1 ZIC4 ZMYM2 ZNF276 ZNF438 ZSCAN10
Column: vdae023_suppl_supplementary_table_s3.xlsx-Top_1000_Genes_By_JSD-DIPG-874

Genes (777): ABHD17A ABR ACOT1 ACP4 ADAMTS13 ADAMTS5 ADAMTSL3 ADGRE3 ADGRG1 AJM1 ALDH1A3 ALOX12 ALPK3 ANAPC16 ANHX ANK1 ANKRD24 ANKRD30A ANKRD30BL ANKRD33B ANKRD54 ANO8 ANXA2R AP1B1 AP1G2 APCS APLNR APOB AQP10 AQP12B ARHGAP45 ARHGAP9 ARHGEF10L ARHGEF4 ASCC1 ATF3 ATG4D ATOH1 ATP13A1 ATP4A ATP5MJ AXDND1 AXIN2 B3GALT6 B4GALNT2 B4GALT7 BAGE BAGE3 BARHL1 BECN1 BEGAIN BEST2 BGLAP BHLHA9 BNC1 BRK1 C17orf107 C3 C5AR2 CABIN1 CABP5 CABS1 CALN1 CASP10 CASP14 CATSPERZ CAVIN3 CCDC137 CCDC8 CCDC9 CCNI2 CCT8L2 CD177 CD1B CD1E CD22 CDA CDH12 CDH3 CDON CELF4 CERKL CFB CFDP1 CGB1 CGB3 CGB5 CGB8 CHODL CHRNG CHTF18 CHTOP CIDEA CIMAP1A CLASRP CLCN7 CLDN3 CLDN7 CLEC14A CLEC17A CLIC1 CLK2 CNN2 CNPY1 COL24A1 COLEC11 COPG1 COPS5 CORO6 CPNE7 CPNE8 CPTP CRACR2B CRB3 CREB3L3 CRIP1 CRIPTO CRK CRYBA2 CSNK1D CTHRC1 CTSW CXCL12 CYB561 CYBA CYBC1 CYP26C1 CYP2A7 CYP2D6 CYSRT1 DAGLB DAXX DAZAP2 DCHS2 DCTN5 DDN DDX19A DHPS DHRS7B DLK1 DMKN DMRT1 DMRTA2 DMRTC2 DNAH10 DNAJC8 DNASE1L2 DNLZ DPM3 DPPA2 DPRX DRC9 DSP DUSP22 DVL1 DYNC2I1 E2F4 E2F6 EBF1 EEPD1 EFNB2 EGLN2 EGR3 EIF3G EMC10 EMX2 EOMES EPHX3 EPS8L1 EPS8L2 ERICH4 ERVV-1 ERVV-2 ESAM ESPNL ESRP2 ESS2 EVA1B EYA4 F2RL3 FAM163A FAM90A1 FBF1 FBXL16 FBXW9 FCAR FCER2 FCRL1 FEM1A FERD3L FFAR2 FIS1 FKBPL FLNC FOXL1 FPR1 FPR2 FREY1 FRZB FSCN2 FUT6 FZD2 GALNT3 GALNT6 GAPDHS GARIN4 GARIN5A GAS6 GCM2 GCNT2 GCSAML GDNF GFI1 GFM2 GFRA2 GGN GH2 GIP GJC1 GLI2 GLOD4 GNA15 GON4L GON7 GP1BA GP5 GPR108 GPR25 GPR32 GRAMD4 GRB7 GRHL2 GSDMA GSE1 GSX2 GTF3C5 GTPBP3 GUCY2D GZMM H1-1 H2AC16 H3C6 HAS1 HBG1 HCAR1 HES7 HLX HMX1 HNRNPF HOXA1 HOXA4 HOXB1 HOXD1 HOXD3 HOXD4 HOXD9 HPSE2 HRAS HSF4 HSPA2 HTN3 HTRA4 IFITM5 IFNL4 IGDCC3 IGFBPL1 IGSF23 INSL3 INTS11 IRF7 IRF9 ITGB2 JMJD8 KASH5 KAZALD1 KCNA7 KCND2 KCNJ15 KIR2DL1 KIR2DL3 KIR2DL4 KIR2DS4 KIR3DL1 KIR3DL2 KIR3DL3 KLF2 KLF4 KLHDC7B KLK1 KLK12 KLK2 KLK3 KLK5 KLK7 KLK8 KLK9 KNDC1 KREMEN1 KRT12 KRT19 KRT25 KRT26 KRT27 KRT7 KRTAP12-3 L1TD1 LAIR1 LAIR2 LAMB1 LAMTOR4 LEF1 LILRA1 LILRA2 LILRA3 LILRA4 LILRA5 LILRA6 LILRB1 LILRB2 LILRB4 LILRB5 LRBA LRFN4 LRRC56 LSM12 LTBP2 LTBP4 LVRN LYPD8 MAB21L2 MAFK MAGOH MAL MAMDC2 MATCAP1 MCEMP1 MCF2L MCTS2 MDM4 MEFV MEOX2 MISP MLC1 MLNR MMP26 MN1 MOB3A MOV10L1 MPDU1 MRM3 MROH2B MRPL43 MRPL45 MRPL55 MRPS17 MS4A12 MS4A13 MS4A14 MS4A15 MS4A3 MS4A6A MS4A7 MT1G MTO1 MXRA8 MYL5 MYL9 MYO1F NAPSA NBEA NCR1 NDUFA3 NDUFAB1 NDUFAF1 NDUFB7 NEU4 NEURL4 NEUROD1 NFASC NHP2 NIBAN3 NKPD1 NKX1-2 NKX2-5 NKX6-2 NLRP11 NLRP13 NLRP3 NLRP4 NLRP5 NLRP7 NLRP8 NLRP9 NOC2L NODAL NOL11 NOSIP NOTCH1 NPM2 NPY NR1I3 NR3C1 NR4A2 NR5A1 NRN1 NRTN NSA2 NSD1 NSMCE1 ONECUT1 OOSP2 OR11G2 OR13C5 OR13C8 OR1A2 OR1C1 OR1G1 OR1I1 OR1M1 OR2C3 OR2G2 OR2G3 OR2G6 OR2L13 OR2M2 OR2M3 OR2M4 OR2M5 OR2T10 OR2T11 OR2T12 OR2T6 OR2T8 OR2Y1 OR2Z1 OR3A2 OR4D11 OR4D6 OR4D9 OR51E1 OR52B4 OR52E8 OR52R1 OR56A3 OR56A4 OR5AP2 OR5D18 OR5M1 OR5M11 OR5M8 OR6B2 OR6F1 OR6K2 OR6K3 OR6K6 OR6N1 OR6N2 OR7A17 OR7C2 OR7G1 OR7G2 OR8H1 OR8K3 OR9A4 OR9G4 OR9G9 OSCAR OTP OTX1 OVOL1 OXCT2 OXLD1 PALB2 PAX5 PAX6 PAX8 PCDHA12 PCDHA13 PCDHA3 PCDHA6 PCDHA7 PCDHGA10 PCDHGA11 PCDHGA5 PCDHGA6 PCDHGA7 PCDHGA8 PCDHGB3 PCDHGB4 PCDHGB5 PCDHGB6 PCSK4 PDCD7 PDE9A PDLIM4 PDPK1 PEAR1 PEX11G PFKFB2 PFKFB3 PHOX2A PHOX2B PHRF1 PIP5KL1 PISD PITPNA PITX1 PIWIL1 PLEKHG5 PLEKHN1 PLIN4 PLVAP PLXNB1 PNPLA2 POLR2E POM121L2 POTEA POTED POTEH POU4F1 PPAN PPAN-P2RY11 PPP1R3G PPP4C PRAME PRAP1 PRDM6 PRELID3B PRKCZ PROP1 PRPF31 PRPH PRR15 PRR22 PRRG2 PRRX2 PRSS16 PRSS22 PRSS54 PRTN3 PSG1 PSG11 PSG2 PSG3 PSG4 PSG5 PSG6 PSG7 PSG8 PSG9 PSMB4 PSME3 PSMG3 PTGER4 PYHIN1 QTGAL RAB32 RAB34 RAC1 RAD51C RADIL RASGEF1C RBM39 RCN1 RD3L REXO1 RFPL2 RFPL4AL1 RGS14 RIN1 RIPK4 RIPPLY3 RLN3 RNASE2 RNF166 RNF207 RNF224 RPAP1 RPL17 RPL23 RPL26 RPL32 RPL35A RPL6 RPL7L1 RPP25 RPS11 RPS18 RPS24 RPS7 RPS9 RPUSD1 RRP1 RSL1D1 RTKN RUNX2 RUSC1 S100A13 S100A7A S100A8 SACK1C SACK1F SACK1H SAMD11 SCART1 SDF4 SDR42E1 SELENOS SENP3 SEPHS2 SEPTIN1 SEPTIN9 SERPINA10 SERPINB9 SETX SFMBT2 SHISA3 SHISA7 SIAH1 SIGLEC10 SIGLEC11 SIGLEC12 SIGLEC14 SIGLEC16 SIGLEC6 SIGLEC7 SIGLEC8 SIGLEC9 SIGLECL1 SIRT2 SKOR1 SLC11A2 SLC16A11 SLC16A8 SLC25A44 SLC34A3 SLC37A3 SLC4A8 SLC7A10 SLCO1A2 SLCO1B3 SLFN12 SLU7 SMC5 SMG8 SMU1 SNAPC2 SNED1 SNF8 SNRNP35 SNRNP70 SPTBN1 SRCIN1 STARD13 STATH STEAP1B STK3 STXBP2 SULT2A1 SYCE1 SYNGR3 SYT17 TACSTD2 TAFA4 TARM1 TAS1R3 TBL3 TBR1 TBX1 TBX2 TBXT TCEA3 TDRD9 TEFM TEKT4 TEX101 TFAP2C TFPT TLE4 TLE5 TMEM184A TMEM204 TMPRSS15 TNFSF14 TOR4A TOX2 TP73 TPCN2 TPTE TRADD TRIM43 TRIM43B TRIM5 TRIM58 TRIML1 TRIML2 TRPM2 TSACC TSSK2 TTLL10 TUBA3C TUBB2B TUBB3 TUBGCP6 TWNK TXNRD1 UAP1L1 UBC UBR7 UBXN1 UCN UGT3A1 UNC45A UPK1A URAD USHBP1 UTS2R VAV1 VHLL VN1R4 VPS28 VPS37B VPS52 VSIG2 VSTM1 VSX2 WDR24 WDR59 WDR70 WDR81 WDR90 WDR97 WFIKKN1 WNK4 WNT10A WNT2B WNT3 WNT5A WNT5B WT1 WWTR1 YOD1 ZACN ZAR1 ZDHHC11 ZER1 ZFAND2A ZFHX4 ZFP42 ZIC4 ZIM3 ZKSCAN5 ZNF14 ZNF208 ZNF257 ZNF276 ZNF44 ZNF445 ZNF492 ZNF517 ZNF534 ZNF560 ZNF562 ZNF572 ZNF586 ZNF595 ZNF716 ZNF718 ZNF728 ZNF729 ZNF735 ZNF77 ZNF844 ZNF98 ZPBP2 ZSCAN10 ZSCAN18
Column: vdae023_suppl_supplementary_table_s3.xlsx-Top_1000_Genes_By_JSD-DIPG-881

Genes (800): ABCA7 ABHD17A ABLIM1 ABR ACP4 ACSM4 ACTR3C ADAM2 ADAM33 ADAMTS13 ADGRB1 ADGRG1 ADH1C ADH5 ADM ADRA1A AFP AHNAK AJM1 ALDH1A2 ALDH1A3 ALOX12 ALPK3 AMH AMIGO3 ANAPC16 ANK1 ANKRD24 ANKRD30A ANKRD30B AP3B2 APOBEC1 ARAP2 ARC ARFGAP2 ARHGAP44 ARHGAP45 ARHGAP9 ARHGEF10 ARPC1B ARSI ARSJ ASCC1 ATAD3B ATG16L2 ATG4D ATP8B4 ATXN2L B3GNT5 BAGE BAGE3 BAIAP2L1 BEAN1 BEGAIN BEST2 BMP3 BMP7 BOC BRD9 BRICD5 BRSK2 BSG C13orf42 C17orf107 C19orf47 C1QL4 C3orf85 C6 C9orf57 CABS1 CACNA1B CALN1 CAMKK1 CAPN12 CASP10 CATSPERQ CATSPERZ CAVIN3 CBX8 CCDC137 CCDC82 CCDC85C CCNI2 CCT8L2 CD14 CD151 CD1A CD1B CD1E CD300LB CDH12 CDH3 CDYL CEBPA CELF4 CFD CFDP1 CHODL CHRD CHRNB1 CHRNB4 CHTF18 CHTOP CIDEA CLCN7 CLDN11 CLDN23 CLDN8 CLEC14A CLEC4C CNDP2 CNR1 COL18A1 COL20A1 COL24A1 COL9A3 COLEC11 COPB2 COPG1 CORO6 COXFA4L2 CPEB1 CPNE5 CPNE7 CPNE8 CPT1A CPTP CRACR2B CRAMP1 CRB3 CRIPTO CRISP2 CRK CRP CRYBA2 CSDC2 CSNK1D CTAGE1 CTBP1 CTBP2 CTDP1 CTDSP1 CXCL12 CXCR4 CYBA CYBC1 CYP26B1 CYP2C19 CYP2W1 CYSRT1 DCHS2 DDN DDR2 DEFB131A DHX33 DIO3 DIP2C DLK1 DMRT1 DNAAF5 DNAH5 DNAJC22 DNAJC28 DNASE1L2 DNLZ DOCK8 DPPA2 DPPA4 DPYSL4 DRD4 DUSP10 DUSP22 DVL2 DYNC2I1 DYNLRB1 EEF1D EGR3 EIF4E1B ELAVL2 EMB EMCN ENTPD2 EPB41L4B EPHA10 EPHA6 EPHX3 EPS8L2 ERF ESM1 ESR1 ESRRG EYA1 F2RL3 FABP5 FAM110A FAM163A FAM170A FAM89A FBRS FBXL16 FBXL8 FBXO41 FCAR FCRL1 FCRL2 FCRL3 FGF12 FGF8 FHL2 FNDC1 FNDC10 FOXI2 FOXL1 FRMD4A FSCB FSTL3 FSTL4 FUT4 FZD10 FZD2 FZD5 GABRA6 GALNT17 GALNT3 GALNT6 GAS6 GATD3 GC GCM2 GCSAML GDNF GFI1 GFRA2 GGN GIP GJB2 GLI2 GLTPD2 GMPPA GOLGA3 GON4L GON7 GP5 GPR108 GPR17 GPR25 GPR68 GPSM2 GRB7 GRHL2 GSE1 GTF3C5 GUCA1C GUCY2D H1-1 HAVCR1 HBB HBE1 HBG1 HBG2 HCN1 HCRTR2 HDGFL2 HES3 HNRNPL HNRNPM HOXA1 HOXB1 HOXD1 HOXD3 HRAS HS3ST4 HS3ST5 HSD11B2 HSD17B1 HSF4 HSPA2 HSPB6 HTN3 IBA57 IDO2 IFNL4 IGDCC3 IL36B INSL4 INSYN2A INTS11 IRF9 IRX3 ITGB2 ITPKA ITPR3 IZUMO3 JAG2 JMJD8 JUP KAZALD1 KCNA4 KCNC1 KCNC4 KCND2 KCNG3 KCNIP2 KCNJ12 KCNJ3 KDM2A KDM6B KEL KIF2B KIF4B KIR2DL1 KIR2DL3 KIR2DL4 KIR2DS4 KIR3DL1 KIR3DL2 KIR3DL3 KLF2 KLF4 KLHDC3 KLHL11 KPRP KRTAP11-1 KRTAP13-1 KRTAP13-4 KRTAP17-1 KRTAP19-2 KRTAP19-5 KRTAP19-6 KRTAP20-3 KRTAP20-4 KRTAP24-1 KRTAP26-1 KRTAP6-2 KRTAP8-1 KXD1 KYAT3 L1TD1 L3MBTL1 LAIR1 LAIR2 LALBA LAMTOR4 LAT LCE1A LCE1B LCE1D LCE2B LHX8 LILRA1 LILRA2 LILRB1 LILRB4 LIMS2 LINGO2 LKAAEAR1 LMTK1 LRAT LRBA LRRC14B LRRC3B LRRC56 LTBP2 LTBP4 LTBR LVRN LYPD8 MAB21L2 MAL MARCHF11 MCF2L MCTS2 MDFI MED16 MEOX2 MFF MISP MKX MLNR MME MMP26 MN1 MOCOS MORC1 MPDU1 MROH2B MRPL36 MRPL43 MRPL48 MS4A14 MS4A3 MS4A6A MS4A7 MSR1 MT1G MT1H MTA3 MTMR9 MTSS2 MTUS2 MUC6 MYF6 MYG1 MYH1 MYL5 MYOCD MYRIP NADK NANOGNB NCR1 NDUFS6 NEUROG1 NFATC1 NGEF NHP2 NIBAN3 NKX2-6 NKX6-1 NKX6-2 NLRP11 NLRP13 NLRP3 NLRP4 NLRP7 NLRP8 NOC2L NODAL NOL11 NOL4L NOTCH1 NPTX2 NPY NR3C1 NR4A2 NRXN3 NSD1 NXNL2 OOSP2 OR11L1 OR13C5 OR13C8 OR1A2 OR1G1 OR1L1 OR2C3 OR2G2 OR2G6 OR2T10 OR2T11 OR2T8 OR2W3 OR2Z1 OR3A2 OR4D11 OR4D6 OR4D9 OR51B2 OR51B4 OR51B5 OR51D1 OR51E1 OR51E2 OR51F1 OR51G2 OR51I2 OR51M1 OR51Q1 OR52E8 OR56A3 OR56A4 OR5AC2 OR5AP2 OR5D18 OR5M1 OR5M10 OR6C6 OR6C75 OR6F1 OR6K2 OR6K3 OR6K6 OR6N1 OR6N2 OR6V1 OR7G2 OR8H1 OR8H3 OR9A2 OR9A4 OR9G4 OR9G9 OSGIN1 OTX1 OTX2 OXLD1 OXTR P2RY11 PAPLN PAQR4 PAX5 PAX6 PCBP3 PCDHA12 PCDHA13 PCDHA3 PCDHA5 PCDHA6 PCDHA7 PCDHA9 PCDHB6 PCDHGA10 PCDHGA11 PCDHGA12 PCDHGA5 PCDHGA6 PCDHGA7 PCDHGA8 PCDHGB3 PCDHGB4 PCDHGB5 PCDHGB6 PCDHGB7 PCED1B PCP2 PDGFA PDPK1 PDPN PEG3 PEPD PFN3 PGK2 PGLYRP3 PHLDA2 PHLDB1 PHOX2A PHOX2B PHPT1 PIGZ PITX2 PIWIL4 PLD3 PLD6 PLEC PLEKHA2 PLEKHA7 PLEKHF1 PLEKHG4 PLEKHG5 PLK5 PLXNB1 PMPCA PMS2 PNPLA2 PODN POLR2E POTEC PPAN PPAN-P2RY11 PPP1R3G PPP3R2 PRAP1 PRDM6 PRDM9 PROCA1 PROSER3 PRPH PRR15 PRR18 PRR5 PRRX2 PRSS1 PRTN3 PSG3 PSG6 PSG8 PSMB1 PSMG3 PSPN PTER PTGER1 PTGER4 PTTG1IP PYHIN1 RAB34 RAD51C RAPGEF1 RARG RASEF RASGEF1C RASIP1 RASSF10 RBM20 RBM46 RBM8A RBMS3 RBMXL1 RCAN1 RCN1 REXO1 REXO4 RGMA RGPD8 RGS12 RGS20 RGS6 RIN1 RIN3 RIPK4 RIPPLY3 RNF207 RNF212 RNF224 RNF225 RPL23 RPP25 RPRML RPS13 RPS7 RPS9 RPUSD1 RRP1 RTKN RUSC1 S100A10 S100A13 S100A7A S100A8 S1PR4 SACK1B SAMD11 SEC14L5 SEC24C SEMA4C SEPHS2 SEPTIN9 SERPINB3 SERPINB7 SERPINB9 SFRP1 SFRP2 SHH SHISA6 SHISA7 SIGLEC11 SIRT2 SIX3 SKOR1 SLC10A4 SLC16A11 SLC22A24 SLC25A10 SLC25A44 SLC2A4RG SLC34A3 SLC35D3 SLC35E2B SLC35F3 SLC4A8 SLC6A4 SLCO1B3 SLIT1 SMOC2 SMTNL2 SNAPC2 SNCB SNED1 SNRNP35 SOFU1 SOWAHA SOX18 SP5 SP9 SPATA2 SPMIP6 SPRR2A SPRR4 SRCIN1 SRD5A2 SSTR4 ST6GALNAC2 STATH STXBP2 SUPT5H SYNGR3 SYT17 SYT6 TAC1 TACSTD2 TAF1L TARS1 TAS1R3 TAS2R39 TBR1 TBX2 TBXT TCEA3 TCF7 TCF7L2 TET1 TEX101 TFAP2A TGFBR3L THSD7B TIGD3 TIGD5 TIMD4 TIMMDC1 TMEM200B TMEM215 TMEM259 TMEM37 TMOD1 TNFSF14 TOLLIP TOMM7 TOR4A TOX2 TPTE TRADD TRAP1 TRAT1 TRH TRIL TRIM22 TRIM34 TRIM5 TRIM58 TRIM6 TRIML1 TRIML2 TRPM2 TRPV5 TSSC4 TTC12 TTC34 TTLL10 TUBA3C TUBB6 TUBGCP6 TWNK UAP1L1 UBB UBC UBE2I UBR7 UCN UGT3A1 ULBP1 UNC5D UPK1A USP19 USP35 UTS2R VAV1 VAX1 VMO1 VPS37B WDR11 WDR81 WDR89 WDR97 WFDC2 WFIKKN2 WHR1 WIPI2 WNK4 WNT10A WNT11 WNT2B WNT3 WNT5A WT1 XPO7 YPEL3 ZAR1 ZC3H3 ZDHHC4 ZFP64 ZGLP1 ZIC1 ZIC4 ZIM2 ZKSCAN5 ZMYM2 ZNF135 ZNF208 ZNF213 ZNF257 ZNF276 ZNF331 ZNF559 ZNF559-ZNF177 ZNF595 ZNF716 ZNF718 ZNF735 ZNF77 ZNF780B ZNF844 ZPBP2
Column: vdae023_suppl_supplementary_table_s3.xlsx-Top_1000_Genes_By_JSD-DIPG-888

Paper: PMC10926944 (part 5 of 10)
